Gene lists read by software from the paper's tables and supplementary files (Rummagene). Names were converted to human gene symbols, whatever the organism studied; row order is not kept.

Genes (292): NQO1, CDKN2C, NOP58, FMNL1, PEX13, WDR38, SCARA5, MTCH2, XDH, REV3L, SLC68A1, INA, VKORC1, ZSCAN31, LUC7L, BLK, LRRC37A2, PDPR, SMIM19, IGSF11, ALMS1, STIMATE, SLC35G5, SCLT1, TNKS, HNF4G, AMZ1, RC3H1, CASP7, CARF, ARTN, DALRD3, FURIN, TRAF3, ACP2, PGPEP1, SFMBT1, HYAL3, LRGUK, CELSR3, IP6K2, SEMA3B, NOTCH4, AARS1, WDR27, RAB40C, NAA25, ARHGAP1, SERPINA3, WFIKKN1, ERC2, NT5C2, RASSF1, DPP4, SNTG2, ITIH4, ZNF200, BTN3A3, TMEM163, ZRANB3, HOXB2, PRKCD, CALHM2, PRSS16, PTPRC, ARPC5L, LRRC27, NRDC, IST1, CADM2, ZNF23, DECR1, LRRC53, SOX7, ZEB2, ERI3, SHTN1, OTUD6B, ICA1L, CCDC137, RPS26, IL23A, SFXN2, PPM1M, PPP1R8, BHLHA15, FIBP, CIAO3, MDFIC, ATG13, PAQR8, MCHR2, PSMC3, OLFML2A, CNPY2, PPP1R18, KLHDC8B, SMIM13, CILK1, KCNN3, GLYCTK, LYG1, CCDC71, TSSK3, STAT2, IGSF21, ACTR1A, AMT, JMJD8, CYP17A1, PPP1R14B, LMF1, WDR6, IFRD2, KBTBD12, CHCHD5, ZNF263, OMG, ERAP2, RBM26, MSH6, CHST10, ACTR10, HLA-A, ALDH2, MST1R, DEFB134, ABT1, MED8, ZNF311, SNTG1, ZC3H8, DBNDD1, LBHD1, WNT3, PACSIN3, ZSCAN23, NICN1, ATRIP, PBX3, NKAPL, USP38, ZMYND10, SLC38A10, FLOT1, DIAPH3, ZSCAN9, CYP11A1, RAB29, BTN2A1, SMG6, CPSF4, EIF3CL, STX19, PDCD11, TDRKH, C15orf40, ASCC3, AFF3, POLR1H, LONRF2, TRIM26, PGBD1, ATP5MF, HYAL1, KAT8, RSRC1, ZKSCAN3, MAPKAPK5, HEMK1, ZNF75A, MSRA, HACE1, GPX1, WDR12, KANSL1, FAM167A, PPP1R13B, PLEKHM1, WDPCP, CCDC88B, CD164L2, BTN3A2, ZKSCAN5, CFAP206, EXO5, RPRD2, XRCC3, TRIM8, CFAP57, HBQ1, HLA-F, ARL3, SDCBP, CUL3, FBXL17, MCRS1, PRKAR2A, NSF, SLC38A3, HFM1, CTTNBP2, PRKD2, TIE1, ACTN2, TDRD9, TMEM161B, STK32C, LINGO2, MAST2, VARS1, NAT8, L3MBTL2, PPP6C, WDR90, OPALIN, CNPY4, MRPL30, TMEM225B, GABRA2, RASA1, P4HTM, BORCS7, CTSB, BPTF, ARMH3, ZSCAN26, ARL17A, NEGR1, ZNF184, HS3ST4, DYNLL2, ITPRIP, KPNA2, MAP2K5, SRR, SUOX, CNNM2, CDK10, SPINK8, CDK5RAP3, RANBP17, NCKIPSD, GMPPB, MAPT, POP5, BTN3A1, CHRNA2, MON1A, NOB1, SIX3, ZKSCAN8, PDE1A, GAPVD1, NRAP, PNPO, SDK1, SLC35B4, SLC51A, ERBB4, POU1F1, XKR6, GABRA6, CTSF, GUCA1C, DESI1, USP17L7, HS6ST3, MDGA2, TMEM231, PTK2, NBN, SPG7, ERI1, SMYD2, UTRN, NDUFAF3, KCNK7, SKOR1, MPPED2, OAZ3, DRC4, PIGQ, AS3MT, RBM6, YIPF4, SCAI, FAM86B1, ZIC4, SLC60A2, PLXNB1, ZCWPW1
Column: NIHMS1724323-supplement-Supplementary_Tables.xlsx-ST_21-Unnamed_1
Caption: protocol, see Supplementary Information section 2. All phenotypes considered for inclusion are listed in **Supplementary Table 1**

Genes (263): BRINP1, ZNF423, NOLC1, PTPRN2, IGF1R, ELL, ELAVL4, FAM135B, XKR6, ATXN2, KIAA1328, CA10, CTBP1, MCHR2, BPTF, KCNJ6, TRHDE, PCDH15, MAD1L1, NEGR1, FPGT-TNNI3K, PCCA, ESR1, IMMP2L, IGSF21, KLHL29, NDUFAF2, HELZ, CD40, TNNI3K, SORCS3, THBS4, TEAD1, CBX8, PLEKHA5, PFKFB2, CADM2, CDCA7, UBE2E1, FGFR1, SMYD2, FOXP1, LRGUK, CTNNA3, CTNNA2, ZBTB20, UTRN, TAF5, BAIAP2, CDH23, CDH13, TACC2, NKAIN2, PHC2, PACSIN3, ACTN2, GABRB2, ERC2, DCDC1, TCF20, TOX, ARHGAP15, DLX6, BEND7, AKT3, IQCJ, OTX2, ERAP2, MSH6, CTTNBP2, TENM2, KCNJ3, C1orf53, SPOCK1, LUZP2, MORC1, RBFOX1, TBC1D5, ZNF518A, TET2, TDRKH, SLIT2, MAP2K5, ZNF184, TMEM71, ZKSCAN5, SDK1, NRXN3, PHF21A, GRM8, OLFM1, STIMATE, ELMO1, ASPSCR1, POSTN, TANK, NRGN, IKZF2, ARID4A, SMG6, FURIN, HPCAL4, MAGI2, CACNA1D, ARID5B, CPNE4, DCC, LAMA2, NTM, AKAP6, ZFHX3, HS6ST3, BNC1, ZNF407, WDR27, PSMD11, WNT3, MED27, CPSF6, KIF2B, NPAS3, AGO2, TMEM163, PLXNA4, DNAJC11, PDE4B, SNRK, PRPF40B, MTFR1, RAB19, BIRC6, TERF2IP, KCNAB3, NFIA, SCN2A, NRXN2, ASCC3, DAB1, BRWD1, AUTS2, CPEB4, MCTP1, AFF3, CNTNAP5, SULT1A2, SGSM2, AHCYL1, HSD17B12, LRRC4C, LRRTM4, LRFN2, CILK1, SPG7, NFAT5, MACROD2, FOXO3, GRID1, TNRC6A, MET, SPATS2L, THSD7B, ZBTB16, JCAD, GPR135, RANBP17, EFNA5, TTL, HOOK1, CCDC88B, CLYBL, MDGA2, USP28, NLGN1, RUNX1T1, CUL3, HCN1, PARPBP, DLG2, AP1S1, CABP1, SCAI, SND1, BCL11A, SLC24A3, PHACTR1, LINGO1, CAMTA1, COL16A1, ZNF75A, GRIA4, ERBB3, FXR1, UNC79, HPS5, TRAF3, TCF4, GABRB1, GABRA2, BTAF1, WDPCP, TRAIP, MAPT, MAML3, ABHD17C, NRAP, JADE2, MAPKAP1, STK32C, SHTN1, RHOT2, RSRC1, VTI1A, CUX1, CGGBP1, PCDH7, ANO4, BDNF, CALB1, REV3L, ZBTB9, SLC1A5, HHLA2, CDH8, ROBO2, TFAP2B, RAB7A, STIMATE-MUSTN1, PDE1A, MAP3K20, SIPA1L2, PLCL2, ERBB4, NCAM1, PRKG1, INPP4B, SORL1, IGSF11, TAFA5, IQCJ-SCHIP1, CADPS2, LRPPRC, SEMA6D, KDM4B, ESRRG, TMEM132B, ARID1B, FBXL17, FAM186B, SNTG1, RBM19, TRAF3IP2, TTC29, CELF2, RYR2, PTPRF, SGIP1, GGACT, PDE1C, ZIC4, FOXP2, ALMS1, PDE11A, ADAM15
Column: NIHMS1724323-supplement-Supplementary_Tables.xlsx-ST_22-Supplementary_Table_22_Overlap_between_significant_genes_in_MAGMA_S-PrediXcan_and_COJO_SNP_analyses
Caption: protocol, see Supplementary Information section 2. All phenotypes considered for inclusion are listed in **Supplementary Table 1**

Genes (614): CDH8, ZNF423, FURIN, H3C12, OAZ3, FPGT-TNNI3K, NAT16, SOX7, CPSF4, BRINP1, ARID1B, ATXN2L, BLK, BAIAP2L1, MLLT10, HDGFL3, ISYNA1, RPS6KA4, RP1L1, GCAT, ACTR1A, ASCC3, FOXP1, MAGI2, IGSF21, LRFN2, POU1F1, ZNF789, VPS54, NFIA, IP6K1, NDUFAF2, CYP17A1, PITX3, PPP1R18, ATP2A1, USP19, SPOCK1, OVOL1, PTK2, MAP4, UNC79, TMBIM6, SLC22A12, PTCD1, ESR1, ZSCAN9, ITIH1, POSTN, S100PBP, RANBP17, MCRS1, SCN2A, SRR, NHSL3, FAM135B, PPP1R16A, XRCC3, NYAP2, PDE11A, BIRC6, H4C1, MRPS14, LRRTM4, MFHAS1, RBM6, PCDH7, CSTPP1, NRXN1, HS6ST3, AZGP1, AP1S1, PDAP1, BAIAP2, SLC17A1, GATA4, CUL3, SPG7, MED27, CA10, TERF2IP, NLRC4, UVSSA, STON1, GABRB2, RHOA, RAB5B, HYAL1, BRI3, WDR38, RFT1, ERAP2, SND1, NICN1, C15orf40, DEPDC1B, ZFHX4, PNMA2, THSD7B, NCAM1, KLHDC8B, OR5V1, TTC29, EHBP1, STK32C, WBP1L, GNL1, MYT1L, BRWD1, NOTUM, CALB1, ABT1, PPP1R13B, PRKG1, PIP4P2, DHX30, ARPC1B, AKT3, AMIGO3, RYR2, P4HTM, TAS1R1, IFRD2, SHTN1, SZT2, PCDH15, KCNJ6, PDE4B, TCTA, H1-1, KIAA1328, SPI1, MDGA1, RBM19, MSRA, RBFOX1, CARF, LNPEP, REV1, PPP6C, ERCC8, METTL16, CIT, JCAD, ELL, KANSL1, DLG2, DALRD3, GUCA1C, CD40, FNDC5, NRAP, CBX8, CAMTA1, GNAT1, PLEKHM1, SLC60A2, BNC1, MTFR1, PTPRN2, HIVEP1, CTNNA3, NQO1, MAST2, GABRA2, ZBTB9, ASXL1, ZKSCAN8, ZNF407, DEFB134, FBXL16, CTDP1, SERPINC1, HPS5, CASP7, OTX1, PSME4, B4GALT2, GABRB1, SGIP1, PHACTR1, CNNM2, SORL1, CNTNAP5, HYI, SPPL2C, PLEKHA5, PLAGL2, IMMP2L, TRIM31, MSH6, HACE1, CIPC, CACNA1D, RUNX1T1, CACYBP, MAP3K20, MAP2K5, LRRC4, LONRF2, ZBED8L, INPP4B, TMEM163, PSD, PPP1R3B, USP3, TMEM17, SFXN2, ERBB4, C17orf75, NKAPL, SEMA4G, NMI, SLC1A5, PDE1C, ISL1, VTI1A, FOXP2, CADM2, DPYSL2, TMEM161B, TBC1D5, NLGN1, NBN, ROBO2, TMEM116, ALMS1, OTX2, BPTF, IGF1R, PXDNL, BUD31, SPATA33, WNT3, BTN2A1, REEP1, TRAF3IP2, TNKS, AP1G1, WDR6, BAG5, NECAB1, SLC35G5, IMPDH2, HLA-F, PHC2, ARL17B, ARL3, EMB, RBM5, WDR27, HYAL3, ZKSCAN3, STUB1, HPCA, OR12D3, DHODH, OLFM1, PIK3R3, ENO4, NSF, KCNJ3, FEZF1, C3orf38, CCDC88B, NFAT5, SDK1, SNTG1, JADE2, ZIC4, ZSCAN31, VARS1, ERBB3, WDR90, CILK1, ZFHX3, UNC119B, REST, KDM4A, TCF20, TRAFD1, SMIM19, PHLPP2, ESRRG, ARHGAP27, FAM167A, HHLA2, SLC6A9, XKR6, ABITRAM, PRAG1, ACTN2, ZNF654, NFATC2IP, KCNH3, ERI1, DPEP1, HELZ, TRIM40, A3GALT2, SSBP4, SLC16A10, OR12D2, FBXL17, SLC20A2, PRKAB1, SUOX, CPEB4, ATP5MF-PTCD1, CRHR1, ANO4, SPAST, WDPCP, BTAF1, GPR137, CADPS2, PSMA6, ELAVL4, SIPA1L2, ZSCAN16, PTPRF, MAPT, BDNF, YIPF4, BTN3A2, ST3GAL3, AFF3, MAML3, AGO2, PSMD11, ELAVL2, ARIH2, NOL9, WWP2, TOX, INSYN1, CGGBP1, MTX3, ARPC5L, CTSB, BORCS7, PARPBP, CHST10, NBEAL1, BSN, PCGF6, AS3MT, BCL11A, DPP4, PLXNA4, TRAF3, DCDC1, CTTNBP2, LRPPRC, FMNL3, RHOT2, ANKRD54, H2AC16, ZNF23, STAT2, RAB40C, TDRKH, OR2J2, PLCB3, UTRN, IGSF11, CCDC71, CHMP1A, TNNI3K, SFMBT1, H1-5, TMEM132B, ERP29, MAPKAP1, PLEKHG5, PLCL2, LAMB2, REV3L, TCF4, AGBL4, MEF2C, CPSF6, GBF1, HSD17B12, THBS4, ITIH3, MTMR9, PFKFB2, SMARCC1, HCN1, FAF1, SLC26A7, FDFT1, MPL, NRXN2, QRICH1, LAMA2, GRK6, HIC1, PACSIN3, ACTR10, C17orf58, ITIH4, EFNA5, TMEM71, NRGN, IKZF2, CS, DAB1, TSR1, ELOVL7, TTL, DGKZ, EXOC4, OR2B2, PHF13, HARBI1, PRPF40B, CLIC1, ELMO1, SLC39A13, TRIM27, CD47, LRRC27, GPR135, SREBF1, NRXN3, ICA1L, CDH13, H4C13, TRIM26, IL23A, PAN2, SORCS3, KLF7, CTNNA2, SLC30A6, KIF2B, PFN2, RNF123, SNRK, SLC25A20, DLX6, TEAD1, SLC68A1, ZKSCAN2, IQCJ-SCHIP1, ASPSCR1, ARFGAP2, ARID5B, CABP1, NAA25, USP4, CLEC18A, GRIA4, GPX1, CNPY2, LUZP2, TAFA5, USF2, ZNF75A, HPR, SEMA3F, PGBD1, MCHR2, IHO1, PCCA, SUFU, PRKAR2A, GGACT, ZSCAN23, SLC17A3, RABEPK, HP, STON1-GTF2A1L, RASSF1, BTN1A1, UBE2E1, ATG13, TRIM38, SLC24A3, POM121L2, RSRC1, AMBRA1, MTX1, NKAIN2, WDR24, MON1A, HTR1F, DRC4, LRRC4C, CALB2, SMG6, PSMG1, ABHD16A, NOB1, CTBP1, TRAIP, RBM43, ZNF322, DNAJC11, H3C11, PRDX5, TRIM8, DXO, DEFB136, PINX1, L3MBTL2, QKI, ZNF165, CUEDC2, ATAD5, HPCAL4, IQCJ, ATP5MF, SLIT2, MARK3, FAM186B, ANO10, ZKSCAN5, BEND7, WDR12, STIMATE, SULT1A2, ARTN, STIMATE-MUSTN1, TM6SF1, PRR7, GRM8, FES, ZSCAN12, ZKSCAN4, SCAI, KLHL29, RAB7A, MAD1L1, ZNF655, CAMKV, ZBTB16, MRPL43, GRIK2, DAG1, H2BC15, TFAP2B, CYB561D2, GID4, STH, NFKB2, MKRN1, TET2, ABHD17C, HSPA5, LINGO1, BTN3A3, TPM3, LZTS2, MORC1, ARID4A, USP28, RAB19, WFIKKN1, CYP2J2, OR14J1, TENM2, NTM, ADAM15, CIMIP7, ATXN1L, CDKN2C, ZNF263, IP6K2, NT5C2, H3C3, HFE, GSTO1, SMYD2, DIAPH3, GAPVD1, FXR1, NEGR1, PMFBP1, ARHGAP1, HLA-G, DBNDD1, NDFIP2, GRID1, KPNA2, BMPR2, GSTA4, TNRC6A, KDM4B, MACROD2, CUX1, SEMA6D, MCTP1, CELF2, ARHGAP15, PSMC3, GMPPB, KCNAB3, ZBTB20, H2AC14, MST1R, AHCYL1, PIGQ, NPAS3, FOXO3, TRHDE, AUTS2, CPNE4, HOOK1, DCC, GOLGA1, KLHL21
Column: NIHMS1724323-supplement-Supplementary_Tables.xlsx-ST_22-Unnamed_1
Caption: protocol, see Supplementary Information section 2. All phenotypes considered for inclusion are listed in **Supplementary Table 1**

Genes (191): TMEM163, ZNF75A, NRAP, ARPC5L, LONRF2, UTRN, NOP58, ZSCAN31, ITPRIP, CYP17A1, ATP5MF, ICA1L, PLXNB1, DRC4, BTN3A2, IGSF11, FBXL17, SUOX, FIBP, WDR6, PDE1A, FURIN, NKAPL, ZNF263, GABRA2, YIPF4, LRRC27, ALMS1, HLA-A, RANBP17, DPP4, FMNL1, MDGA2, DBNDD1, ZNF311, CNNM2, CADM2, AFF3, MSRA, ZIC4, MAP2K5, TMEM225B, NOB1, STIMATE, KLHDC8B, PPM1M, ACTR1A, L3MBTL2, CCDC88B, PPP6C, WDR90, WFIKKN1, PGBD1, NAA25, CTSB, NICN1, HYAL1, IFRD2, MON1A, WDPCP, NCKIPSD, KANSL1, ABT1, SOX7, WDR12, TNKS, NEGR1, MAST2, ZSCAN26, CARF, ZNF184, CNPY2, OAZ3, CILK1, CUL3, HACE1, STAT2, BPTF, ALDH2, ARMH3, AARS1, SMIM19, SCAI, JMJD8, CPSF4, HYAL3, MAPKAPK5, BHLHA15, TRIM26, DALRD3, SFMBT1, CASP7, XKR6, HLA-F, MST1R, POLR1H, ACTN2, BTN2A1, RASA1, ATG13, NQO1, CELSR3, LRRC53, RPS26, PPP1R18, CFAP57, RASSF1, TMEM231, C15orf40, ZKSCAN5, NDUFAF3, ARL3, NBN, ERAP2, ITIH4, PPP1R13B, FAM167A, TRAF3, MAPT, CCDC71, SNTG1, CDKN2C, KPNA2, TDRKH, ARTN, XRCC3, ZNF23, REV3L, ASCC3, P4HTM, GPX1, GUCA1C, TRIM8, AMT, PLEKHM1, SDK1, SRR, RAB40C, NSF, SLC35G5, IGSF21, BTN3A1, ERI1, ERBB4, LBHD1, HS6ST3, ZSCAN9, MCHR2, PRKAR2A, CHST10, ACTR10, TMEM161B, IL23A, ZKSCAN8, PTK2, ARHGAP1, ERC2, BLK, RBM6, SMG6, ZKSCAN3, GAPVD1, WDR38, IP6K2, POU1F1, SEMA3B, CTTNBP2, SPG7, PDPR, WNT3, STK32C, MSH6, SFXN2, BTN3A3, DIAPH3, DEFB134, NT5C2, AS3MT, ZSCAN23, PSMC3, PACSIN3, LRGUK, SMYD2, GMPPB, PIGQ, MCRS1, ARL17A, RSRC1, SIX3, WDR27, VARS1
Column: NIHMS1724323-supplement-Supplementary_Tables.xlsx-ST_22-Unnamed_2
Caption: protocol, see Supplementary Information section 2. All phenotypes considered for inclusion are listed in **Supplementary Table 1**

Genes (524): NAA25, TRIM40, NCKIPSD, NQO1, SSBP4, HARBI1, ALDH2, OR12D3, HTR1F, ZKSCAN5, NRXN2, ICA1L, AGBL4, RAB5B, NCAM1, GABRA2, ZNF654, CARF, ATG13, MCHR2, TBC1D5, RNF123, REST, FGFR1, SLC22A12, GPX1, ZNF311, UNC79, B4GALT2, HLA-G, RUNX1T1, SZT2, WWP2, MLLT10, CADM2, HCN1, USP3, GRIK2, PRKAB1, EMB, GBF1, SNRK, SLC68A1, CIMIP7, AUTS2, KPNA2, NSF, ATXN2, PTK2, NRXN1, TCF4, PHLPP2, H3C11, INSYN1, DEFB134, GAPVD1, PFN2, TAS1R1, ACTR10, HIVEP1, ABHD17C, TM6SF1, NDUFAF3, BTN3A3, CBX8, DBNDD1, RBM5, NEGR1, ITIH1, BDNF, TPM3, CTSB, ZNF407, ZNF655, LONRF2, ACTR1A, SUFU, SLIT2, CIPC, QKI, LRRC27, CAMTA1, PLEKHG5, STK32C, DEPDC1B, ARIH2, LNPEP, ZNF184, PCGF6, ADAM15, ZBTB16, C1orf53, SLC39A13, PRR7, PRDX5, XRCC3, PSME4, SGIP1, HLA-F, CLEC18A, ARTN, ZNF23, TACC2, ATP5MF, RBM43, STUB1, BORCS7, NHSL3, SLC17A1, PNMA2, SPG7, BPTF, HELZ, RHOT2, TRIM26, HP, CAMKV, KANSL1, FEZF1, CELSR3, RPS6KA4, LRFN2, BAIAP2L1, NOL9, H4C1, SMIM19, QRICH1, ZSCAN23, TCTA, TRIM38, CLIC1, TENM2, SFXN2, BAG5, BNC1, ARHGAP27, OVOL1, H3C12, RBFOX1, TANK, MEF2C, FNDC5, ISYNA1, STIMATE, ISL1, BIRC6, ELOVL7, C17orf58, ZNF322, ZIC4, DHX30, WDR12, PLEKHA5, H1-1, PSD, H2BC15, RBM6, ANO10, STH, MTMR9, NFATC2IP, TSR1, GGACT, PPM1M, AMBRA1, MDGA1, MAP4, SEMA4G, AKT3, NRXN3, SEMA3B, SORCS3, OR2B2, PPP1R3B, ARHGAP1, PPP1R16A, PACSIN3, UVSSA, PRPF40B, FXR1, TRAF3IP2, HLA-A, FURIN, ZNF423, H1-5, LAMB2, SPI1, GRID1, SERPINC1, IP6K1, TRIM27, SLC16A10, CRHR1, ZNF165, STON1-GTF2A1L, SPPL2C, ITIH4, OTX1, GATA4, TRAFD1, HDGFL3, CNNM2, SDK1, SLC17A3, NYAP2, ZFHX3, PTPRF, GRK6, PCCA, MSRA, IMPDH2, NOB1, BTN3A2, STIMATE-MUSTN1, POLR1H, POU1F1, THSD7B, PPP6C, TMEM161B, TTC29, CDH23, DXO, DHODH, MAPKAPK5, BSN, FDFT1, SIX3, TMEM71, WDR6, SPOCK1, SLC24A3, KCNJ6, CHMP1A, MYT1L, GMPPB, MFHAS1, ST3GAL3, CELF2, AZGP1, AKAP6, HPS5, REEP1, ZBED8L, ABITRAM, MPL, ASCC3, C15orf40, SLC30A6, AHCYL1, HIC1, METTL16, SFMBT1, FMNL1, SMG6, MTX3, HOOK1, RPS26, BTN2A1, MAPKAP1, GNAT1, ZBTB9, S100PBP, ERCC8, MDGA2, PHC2, STON1, WBP1L, BUD31, KIAA1328, ZNF75A, H2AC16, TNNI3K, ITIH3, RP1L1, NECAB1, PPP1R13B, BRWD1, NFAT5, SPATA33, HYAL1, GNL1, VPS54, MAD1L1, OR12D2, SND1, CUEDC2, GSTO1, PLCB3, AMIGO3, MARK3, LBHD1, CS, MRPS14, NFKB2, NDFIP2, LRRC53, JMJD8, CLYBL, RANBP17, PHACTR1, AS3MT, IFRD2, PRAG1, ATP5MF-PTCD1, ATP2A1, SLC25A20, REV3L, PRKAR2A, CYB561D2, ZNF789, ZSCAN31, CPSF4, SNTG1, CILK1, TMBIM6, PLAGL2, TRIM31, AARS1, ZKSCAN8, HSPA5, ERBB3, USP4, SPATS2L, ZSCAN16, RASSF1, NRAP, DAG1, NBEAL1, SLC20A2, MKRN1, ZKSCAN3, ABT1, MST1R, EXOC4, PIK3R3, BHLHA15, ABHD16A, CCDC71, FAM167A, SRR, NAT16, DPEP1, FES, MRPL43, CGGBP1, SLC60A2, SOX7, MON1A, ATXN1L, DPYSL2, CPNE4, FMNL3, BMPR2, ESR1, AMT, BLK, KDM4A, CYP17A1, PDE4B, WDR24, EHBP1, COL16A1, IGSF11, RASA1, PHF21A, CALB1, REV1, KCNAB3, TMEM231, CTNNA2, GCAT, ZSCAN9, MCRS1, PTCD1, KLF7, ITPRIP, ARPC1B, ELL, WDR90, FOXP2, H4C13, ERAP2, MAML3, ARID5B, CTDP1, ELAVL4, OR14J1, MTFR1, DEFB136, SPAST, ATAD5, FAM186B, AGO2, ARL17B, CSTPP1, HHLA2, BTN1A1, ANKRD54, HPCA, ARL17A, FOXP1, SGSM2, PLEKHM1, ZFHX4, PSMG1, CACYBP, A3GALT2, WDR38, INPP4B, ARMH3, CIT, PITX3, LZTS2, ARID4A, ZNF518A, ZSCAN26, HSD17B12, PAN2, HFE, ELAVL2, PINX1, KCNH3, H3C3, MET, OR2J2, CD47, MAPT, NICN1, PPP1R18, MTX1, IP6K2, PXDNL, USF2, P4HTM, NOP58, BRI3, CCDC88B, ATXN2L, PHF13, NMI, NLRC4, H2AC14, AP1G1, ARPC5L, SLC6A9, SREBF1, LRRC4, HS6ST3, NKAPL, DGKZ, IHO1, ARFGAP2, CFAP57, USP28, PSMA6, USP19, PMFBP1, SLC26A7, POM121L2, FBXL16, ZKSCAN4, BTN3A1, RFT1, ARL3, ENO4, NOTUM, YIPF4, RABEPK, GOLGA1, HYAL3, CYP2J2, TMEM163, ZSCAN12, HYI, FAF1, C17orf75, CACNA1D, ERI1, GPR137, HPR, GID4, ASXL1, UNC119B, CDCA7, XKR6, FOXO3, CALB2, SMARCC1, PDAP1, CUL3, UTRN, NT5C2, C3orf38, TRIM8, NFIA, PDPR, SHTN1, SUOX, TAF5, ERP29, FIBP, SEMA3F, SLC35G5, ZBTB20, GSTA4, TMEM116, RHOA, AFF3, KLHL21, PIP4P2, OR5V1, DALRD3, WDPCP, TMEM17, PDE1C, PLXNB1, SCAI, NOLC1, TMEM225B, ALMS1, PGBD1, ZKSCAN2, DCC, TNKS
Column: NIHMS1724323-supplement-Supplementary_Tables.xlsx-ST_22-Unnamed_3
Caption: protocol, see Supplementary Information section 2. All phenotypes considered for inclusion are listed in **Supplementary Table 1**

Genes (266): GABARAPL2, TNXB, MSI2, CSMD1, BAD, SH2B1, PTPRM, TMEM69, DLX5, CHCHD3, CSNK2B, CACNB4, YARS1, DEF8, ATAT1, UBXN1, TUBB, STRIP1, TNF, PTCRA, TLR9, TTC9C, PTPRD, ZNF408, TUFM, DUSP6, ANKS1B, ADGRE2, AQP8, ZCCHC7, BNIP3L, TMEM115, PSMA3, ADGRB3, AAGAB, DOT1L, LY6G5C, KCNE1, SEZ6, SIKE1, NMD3, PKLR, CLN3, RPL29, NUP37, OR4C12, TMPO, EYS, GPT, MED17, SYNGAP1, SLC14A2, L3HYPDH, PWWP2A, SMIM29, CNPY3, VWA7, FAT3, CHMP3, GALNTL6, APEH, CELF3, BSCL2, ANKRD52, CHEK2, BTBD9, ZFYVE21, SGCD, SGCE, TYW5, TRIM39-RPP21, C1orf87, CHDH, CHADL, AGBL1, ZIC1, RABEP2, GRID2, DNAJB1, VPS33B, DHX16, NAALADL2, PRDM5, NSUN3, DENND1B, TRIM39, PCLO, PSORS1C2, IP6K3, POLR2F, RESF1, ARMH4, LINGO4, ZBTB46, TMIGD1, NOL4L, UBXN2A, SOX10, MUCL3, IQCH, RORA, IPO13, NCOA5, LSAMP, BTBD1, ALS2CL, TSPAN2, LAT, U2SURP, ACTR1B, GNAI2, SNX29, EXT1, UBE2E3, PRR35, GSTO2, LMO3, HNRNPUL2, TMEFF2, LY6H, C22orf23, ERICH3, MST1, COQ5, MYO15A, CYP7B1, UBA7, DPP10, ZNF536, OPCML, PHF10, CMTR1, POLDIP2, CTNNAL1, FTO, LY6G6F, LYZ, PLD5, ASNS, ZAP70, C2orf69, KARS1, C6orf136, RNF19B, MEIS2, KCND2, ZBTB37, PLD1, ADAT1, MSH5, UQCC3, CAMK1D, DRG2, FBXO9, DYNC1I2, CDH12, TCAP, GRM7, DLGAP1, DBN1, TSPAN18, CHMP2B, MAPK14, HECTD4, TECPR1, CNTNAP4, CSPG5, TOM1L2, PTPRG, BCL11B, AKIRIN2, CACNA1E, TGFBRAP1, TMEM160, CCDC167, RBM14, PHF1, TNRC6B, CCDC175, HEYL, CD19, TRAPPC1, ATP6V0B, CCDC24, PRKD1, SMARCD3, KIAA0586, PWWP2B, ACYP2, SMIM15, GPR75-ASB3, RIIAD1, ATAD2B, CCNJ, FDPS, PROS1, ASZ1, FKRP, ZNF19, C8orf88, PPM1L, WASHC3, CPNE7, ALX3, PHYHIPL, ADAP2, ASPG, TOP6BL, MSI1, PARD3B, PIPOX, ZNF385D, B3GALT4, PIK3C2G, BPNT1, KIF26A, ASTN2, RPL7L1, KCNA4, HLA-B, CDHR4, TEAD3, ADCK1, HMGA1, ZNF652, SFTA2, ATP5MK, NOA1, ARID2, FAM216B, COQ10A, FHIT, CHD3, RNF103-CHMP3, HOMER2, DPYD, ZNF207, COPZ2, FAM13C, MICALL1, JKAMP, SGF29, BHLHE22, ARPC1A, TOP2B, CNTN4, CYP3A43, SORCS1, IGF1, CCSER1, TM9SF4, CLU, ERMARD, GPC6, PNMT, SCAND3, SLC39A5, SPNS1, RPL6, EP300, SHMT1, HMGN4, LIN7C, ZNF394, MDH1, TXNL4B
Column: NIHMS1724323-supplement-Supplementary_Tables.xlsx-ST_22-Unnamed_6
Caption: protocol, see Supplementary Information section 2. All phenotypes considered for inclusion are listed in **Supplementary Table 1**

Genes (101): POP5, NOTCH4, ZC3H8, OPALIN, PNPO, STX19, PDCD11, LINGO2, XDH, BORCS7, AMZ1, ATRIP, SLC38A10, KBTBD12, SCLT1, KAT8, CHCHD5, CFAP206, SNTG2, FLOT1, CALHM2, HNF4G, RPRD2, SKOR1, SLC35B4, ZRANB3, RBM26, DECR1, PPP1R8, PAQR8, EXO5, PPP1R14B, MTCH2, OMG, SLC51A, KCNN3, HEMK1, GABRA6, INA, KCNK7, SDCBP, OTUD6B, TIE1, LMF1, CIAO3, PRKCD, CDK5RAP3, SCARA5, HFM1, LYG1, PRSS16, MDFIC, HS3ST4, NAT8, LUC7L, MRPL30, HOXB2, MED8, ZMYND10, DESI1, USP17L7, EIF3CL, PTPRC, TDRD9, HBQ1, ZCWPW1, DYNLL2, FAM86B1, CTSF, RAB29, IST1, CNPY4, CCDC137, SHTN1, USP38, CHRNA2, ERI3, CDK10, PRKD2, GLYCTK, TSSK3, MPPED2, SMIM13, NRDC, LRRC37A2, CD164L2, PEX13, SERPINA3, RC3H1, SLC38A3, VKORC1, SLC68A1, PBX3, PGPEP1, SPINK8, ACP2, OLFML2A, ZEB2, SLC60A2, ZNF200, CYP11A1
Column: NIHMS1724323-supplement-Supplementary_Tables.xlsx-ST_22-Unnamed_7
Caption: protocol, see Supplementary Information section 2. All phenotypes considered for inclusion are listed in **Supplementary Table 1**

Genes (371): ZNF202, BBS1, TTN, SMKR1, TNPO1, ESAM, C11orf87, ROM1, E2F6, BIN1, CAVIN3, PACSIN1, ZNF385D, PTCH2, C19orf47, CHP2, HEPN1, GPC5, AFF3, ANPEP, ZNF559, BASP1, NPRL2, SIGLEC11, CFAP97, ILKAP, SGIP1, GOLGA6A, IPO8, NPHS1, OPHN1, SATB2, TMEM150B, XPO6, TXNDC16, THY1, ERCC6L2, RCHY1, IZUMO4, SLIT3, CCDC169-SOHLH2, CCDC138, SUGP2, RPL41, ZNF644, ZNF224, NFIX, RALBP1, IGSF11, JAM2, SUPT7L, SH2D4A, FERMT3, FAM107A, PSPC1, HEPACAM, LRRC3B, NKAIN2, HIP1, LMNB2, NR2F2, LRFN2, SRGAP1, RPS6KB2, F8A2, COL5A2, MPHOSPH9, MYLK2, GRIA3, FIBCD1, NFXL1, SWT1, XPOT, GABRG2, BBS2, NFATC2, POLL, LSAMP, GABRA2, PDS5A, CACNG5, TSGA10IP, VPS11, ANKFN1, AVIL, CUL3, ENDOV, SEMG1, FCN3, MGAT4C, SLC39A8, DTNB, NTM, CNTN1, XPO5, SPEG, RNPEP, TSHZ2, FAT4, WDCP, TOP2B, ZSCAN20, MEGF10, NEGR1, SIGLEC6, NEUROD6, GPR137C, SIGLEC16, ALMS1, TNFAIP8, PKIB, TRAPPC5, PSD4, KIAA1549L, FAM161B, FAM178B, USP13, ZNF503, APOBEC3C, WAPL, SEPTIN6, TFE3, SLC25A2, NLGN1, EFL1, RASGRP2, OPCML, GAL3ST3, IPO13, SIGLEC12, SYT9, STK32C, SP2, ZNF280D, CD276, FUBP3, LVRN, PSD2, HS6ST3, ARHGAP35, AFF2, LRFN1, PLPPR4, SOWAHD, PWWP3A, RBM15, ZSCAN25, IPO11, TXLNB, SMG6, PSMB10, SYNPR, MAPT, DOCK2, STXBP4, SIGLEC8, TRMT13, PDZD7, DOCK4, PALLD, PARD6G, PMP2, BSG, IPO4, NECAP2, ZKSCAN1, FCHSD1, RBM48, SFTPA1, CSE1L, ZKSCAN2, REPS1, UTRN, DSN1, NPTN, CADM4, KPNA1, LPIN3, TADA2B, RBM6, ZNF71, MED10, RPL22L1, SCAI, RAD54L, IPO9, CHST9, LGALS8, GAL3ST4, ZKSCAN5, CXADR, NME7, DUSP28, TEK, MYT1L, ERMARD, CBX1, PARP15, AZIN2, RANBP17, JAKMIP2, LRMDA, NCBP3, ZIC4, PLP1, VXN, SNTG2, DSCAML1, ZIC5, ZNF839, PAFAH1B1, UGT8, BBS12, SIGLEC10, TRAF3IP3, TPR, ASCC3, SLC24A2, RAI14, MCHR2, CILK1, XPO4, BTN1A1, ERN1, IPO5, PPWD1, ITLN1, SNTB1, PSIP1, DGKB, NUAK2, CADM2, TNFSF15, SNTG1, GPC3, HCN1, CBX5, CFAP418, KIAA0319, APBA3, NECTIN4, ANOS1, TPPP, AHDC1, PLAAT1, TRHDE, NUFIP1, PRR36, DCC, DOCK3, ARHGEF9, ZNF598, DHODH, ZNF75A, THOC3, WDPCP, TSSK4, SDK1, CCDC88B, MLKL, PDE7A, CHST10, CBLL1, REPS2, AMBN, CASD1, PAK2, CEP295, ZFP14, SIRPB1, RMC1, DIRAS2, CD274, ANKRD6, FANCC, IGSF5, C2orf68, FAM161A, SPG7, LTA4H, NRXN3, REV3L, NRSN1, TAPBPL, TEX261, DDI2, HLA-DQB2, CHFR, IGSF22, HTR3D, DROSHA, CDK5RAP3, SLC6A4, DPYSL4, PHETA1, RBM7, THOC5, ATP11A, SLCO1C1, DSCAM, CRK, NALF1, ARHGAP9, PHYHIPL, TESK1, DOCK1, LXN, FURIN, ZNF394, NOL4, CAMSAP1, SPATA1, MTERF1, SLITRK1, DPH7, P2RY1, SYT8, OPALIN, ERAP2, PACSIN3, TTC7A, XKR6, SHISA9, ZNF804A, CFHR5, SOHLH1, ZSCAN1, SDHAF3, FPGT-TNNI3K, BPTF, RINT1, LGI1, STPG2, STON2, KPNB1, SNX29, ZNF365, WDR48, PLEKHA5, MYO1G, CCDC88C, CNTNAP5, ZNF493, SH2D4B, BBS7, SUSD1, ULK3, ROBO2, TMEM179, TUBGCP5, CFHR2, ZBTB9, TMEM163, CLEC4G, OLFML2B, CRKL, SBK1, CBFA2T2, DOCK5, CCDC88A, IPO7, CDH9, LRRC4C, MACROD2, DNM1L, RPS6KL1, LMNB1, TNPO2, SCUBE1, TBC1D32, TMEM235
Column: NIHMS1724323-supplement-Supplementary_Tables.xlsx-ST_23-Supplementary_Table_23_List_of_381_externalizing_network_genes_identified_with_PCNet
Caption: protocol, see Supplementary Information section 2. All phenotypes considered for inclusion are listed in **Supplementary Table 1**

Paper: PMC8484054 (part 2 of 2)
